Source: Rummagene, which extracts columns of genes from supplementary tables. Genes are given as human symbols even where the study used another organism, and not in the table's order.

Genes (58): NFKBIE, SULT1C2, SPAG4, TMEM40, AREG, EBI3, ARHGEF7, CRLF3, PLEKHF1, PPP3CB, SLC2A3, TMC6, FGD6, SIAH2, TNFSF9, BHLHE40, SLC2A14, ISYNA1, EREG, CCL20, CLIC3, ACTA2, PPP4R4, PDGFC, PTBP1, SNX10, CHL1, UXS1, TCF7L1, EVI2B, EIF5A2, PTGS2, ATXN1, MPZL2, CLMN, ISG20, EPOR, PLOD1, RAB32, ERO1A, MRGBP, PANX1, SLC2A6, MDK, FLOT1, P2RX4, NTAN1, SKIL, TIMP2, GPRC5A, HEBP2, GGT1, IL32, HYI, RPS6KC1, EPS15, SS18, GGTLC1
Column: elife-26148.nxml--Ensembl_gene_ID
Caption: miRNAs among the 60 genes that were modulated by each of five reverting agents (**Table 4**)  List of genes targeted by miR-34c-5p, miR-30e and miR-144 among the cluster of 60 genes that were downmodulated in S1 and T4-2 revertants and upregulated in T4-2AREGBHLHB2EIF5A2ERO1LISG20NK4RDBPSCA1 (ATXN1)SIAH2SNX10

Genes (57): EIF5A2, GPRC5A, SIAH2, L1CAM, ACTA2, MPZL2, TIMP2, PTGS2, CLMN, ERO1A, HYI, CLIC3, BHLHE40, NELFE, SPAG4, FLOT1, PDGFC, FGD6, EVI2B, PPP4R4, NTAN1, PLOD1, AREG, PTBP1, CCL20, ARHGEF7, SLC2A6, GGTLC1, HEBP2, SNX10, TCF7L1, EPS15, ISYNA1, SULT1C2, MDK, ISG20, SLC2A3, TNFSF9, GGT1, RPS6KC1, CCL5, SKIL, NFKBIE, PANX1, EBI3, CRLF3, PPP3CB, TMC6, ATXN1, SS18, PLEKHF1, UXS1, RAB32, EREG, EPOR, SLC2A14, IL32
Column: elife-26148.nxml--Gene_name

Genes (10): CCL20, SS18, EREG, EIF5A2, TIMP2, PTGS2, ERO1A, PTBP1, SIAH2, L1CAM
Column: elife-26148.nxml--miR-144

Genes (10): SNX10, FGD6, SLC2A3, L1CAM, SS18, NELFE, PPP4R4, PTGS2, EIF5A2, SLC2A14
Column: elife-26148.nxml--miR-30e

Genes (9): ISG20, NELFE, BHLHE40, AREG, EIF5A2, SNX10, IL32, SIAH2, ERO1A
Column: elife-26148.nxml--mir-34c-5p

Paper: PMC5862529
